Paper: PMC8632223
Source: Rummagene, which extracts columns of genes from supplementary tables. Genes are given as human symbols even where the study used another organism, and not in the table's order.

Column: Table1.DOCX-0-Gene
Caption: Click here for additional data file
Genes (24): ALKBH5, CDKN1A, CLIC5, DRC11L, ESYT2, FAM135B, FGFR1, FTO, GAPDH, IGF2R, IRF1, IRF2, METTL14, METTL3, RBM15, TGM1, VIRMA, WTAP, YTHDC1, YTHDC2, YTHDF1, YTHDF2, YTHDF3, ZC3H13

Column: Table7.XLSX-M-vs-Y-Diffpeak_diffexpression-Unnamed_5; Table5.XLSX-Y-vs-M_stat-Table_S5_The_m6A_peak_number_on_each_gene
Caption: Click here for additional data file
Genes (1010): AACS, ABHD13, ABRAXAS2, ABTB3, ACACB, ACADS, ACAN, ACBD5, ACO1, ACSBG1, ACTL8, ACVR2A, ACVR2B, ADAMTS18, ADCY9, ADD1, ADGRA3, ADGRG1, ADGRL2, AEN, AGAP1, AGPAT3, AHCYL2, AHDC1, AIFM1, AJM1, AKAP8, AKAP9, AKNA, ALAS1, ALDH1A3, ALG2, ALKBH2, AMIGO2, AMMECR1L, AMOTL1, ANKH, ANKRD11, ANKRD12, ANKRD17, ANKRD50, ANKS3, ANO10, AP1AR, AP3M2, AP4B1, AP4E1, APBB1, APCDD1, APLP1, AR, ARAP1, ARAP2, ARFGAP3, ARFGEF3, ARHGAP31, ARHGEF17, ARHGEF3, ARHGEF7, ARID1A, ARID5B, ARK2N, ARL15, ARVCF, ASAP1, ASAP2, ASB15, ASB6, ASPHD2, ATM, ATOSA, ATOSB, ATP10D, ATP13A1, ATP6V0A2, ATP7B, ATRN, ATRX, ATXN10, BARD1, BAZ2B, BCDIN3D, BCL10, BCL9L, BICDL1, BICRAL, BIRC6, BLTP1, BMPR2, BNC1, BOD1L1, BORCS5, BPTF, BRCA2, BSDC1, BSN, BTBD17, BTBD18, C14orf180, C16orf96, C22orf31, C6orf118, C9orf78, CABIN1, CACNA1H, CACUL1, CAMSAP1, CAMSAP2, CAPN2, CARHSP1, CASD1, CASP8AP2, CAVIN1, CBARP, CBFA2T3, CBLB, CBX4, CC2D1B, CCDC117, CCDC172, CCDC174, CCDC197, CCDC25, CCDC38, CCDC39, CCDC50, CCDC51, CCDC63, CCDC81, CCNY, CCSER1, CD40, CDC42BPA, CDC42EP1, CDC42EP4, CDC5L, CDCA4, CDK12, CDK13, CDK6, CDK8, CDKN1A, CDKN1B, CDKN3, CEBPB, CEBPG, CELSR2, CEMIP, CEP152, CEP162, CEP290, CEP72, CERK, CFAP54, CHD9, CHFR, CHML, CHST12, CHST15, CHSY1, CHTF18, CLCC1, CLCN3, CLCN5, CLEC14A, CLIC1, CLIC5, CLIP1, CLPB, CLSPN, CLYBL, CMTR2, CNNM1, CNOT1, CNOT12, CNTROB, COA3, COBL, COG5, COL22A1, COL4A4, COL6A1, CORO6, CPAP, CPT2, CPVL, CRAMP1, CREB3, CREBBP, CRY2, CRYBG1, CSNK1G1, CSNK1G3, CSTF1, CT83, CTBP2, CTNS, CYLC1, DAB2IP, DBP, DCBLD2, DCLK3, DDAH1, DDIAS, DDX24, DDX41, DDX6, DEGS1, DENND4A, DENND4C, DENND5B, DENND6B, DHH, DHX29, DHX32, DHX37, DHX38, DHX40, DIDO1, DLC1, DLG5, DMAP1, DMC1, DMXL1, DMXL2, DNAAF19, DNAH10, DNAH11, DNAH3, DNM1L, DNM3, DOCK5, DOCK6, DONSON, DPH1, DPH2, DPYSL3, DRC11L, DSEL, DSN1, DUSP14, DUSP15, DVL2, DYRK1A, DYSF, E2F4, EAF1, ECPAS, EDEM3, EDNRA, EFCAB7, EFHC2, EGFLAM, EHBP1, EHMT1, EIF3G, EIF4G1, ELAC1, ELAPOR1, ENAH, ENKD1, ENTHD1, ENTPD6, EP400, EPG5, ESCO1, ESYT2, EVI5L, EXOC4, EYA3, F10, FAAP100, FAM110C, FAM124B, FAM131B, FAM135B, FAM169A, FAM181B, FAM184A, FAM193B, FAM20C, FAM217B, FAM43A, FANK1, FAT1, FBRSL1, FBXL19, FBXL3, FBXO42, FBXO46, FBXO5, FDFT1, FGD5, FGD6, FGFR1, FHIP1A, FHOD3, FIS1, FLNA, FLNB, FLRT2, FMNL2, FNIP2, FOSL2, FOXE1, FOXG1, FOXK1, FOXN3, FOXO6, FREM2, FRMPD1, FRY, FSTL1, FUT8, FUZ, FXR1, FYCO1, FZD1, FZD9, GADD45A, GALNT16, GARIN3, GATA6, GCN1, GDF9, GGT6, GJC1, GLS, GNAI3, GNAL, GNB1, GNE, GOLGA1, GPAM, GPATCH3, GPR153, GPR37, GPR88, GPT2, GRAMD1C, GSE1, GSKIP, GTF2A1L, GTF3C1, GTF3C4, GTF3C6, GXYLT1, H6PD, HAUS3, HDLBP, HECTD1, HENMT1, HEXIM1, HFE, HIC2, HIPK2, HIVEP2, HMBOX1, HMGXB3, HMGXB4, HNF4A, HNRNPH2, HOMER1, HOOK3, HOXA3, HPCAL1, HPS3, HRAS, HTRA1, HTRA2, HTT, HUWE1, HYAL2, IBTK, IFIT5, IFT122, IGF2R, IGFBP5, IGSF11, IL2RB, ILDR2, INHBA, IPMK, IQCE, IQGAP1, IQGAP3, IQSEC1, IQSEC2, IRF1, IRF2, IRS1, IRS2, ISLR, ITPKB, ITPR1, ITPR2, ITPR3, JADE2, JADE3, JAK1, JMY, JOSD1, KANK1, KAT14, KAT6B, KCNA2, KCNA3, KCNA4, KCNG3, KCTD10, KDM5C, KDM6A, KDM7A, KIAA0232, KIAA0319L, KIF23, KIT, KLF11, KLF13, KLF15, KLF7, KLHDC4, KLHDC9, KLHL13, KLHL20, KLHL23, KLHL24, KLHL27, KLHL28, KLHL8, KMT2B, KMT2C, KNOP1, KREMEN1, LACTB, LATS1, LATS2, LCOR, LDAH, LDLRAD3, LEKR1, LENG8, LGR4, LIAS, LIFR, LIMA1, LIN9, LNX2, LONRF1, LPAR1, LPIN2, LRBA, LRIG2, LRIG3, LRP1, LRP10, LRP2, LRP3, LRP6, LRRC24, LRRC3C, LRRC45, LRRC58, LRRC75A, LRRK2, LRSAM1, LSM1, LTBP4, LUZP1, LYSET, LYSMD3, LYSMD4, LYST, LZTS1, LZTS2, MACF1, MAD1L1, MADD, MAF, MAGEA10, MAML1, MAML3, MANEA, MAP3K4, MBD3L1, MCF2L2, MCM7, MCM9, MCTP2, MDFIC, MDH1B, MED12L, MED4, MEIKIN, MELK, METRN, METTL14, METTL5, MEX3B, MGAT2, MGAT5, MICU1, MIDEAS, MIDN, MIER2, MIMS1, MINPP1, MLH3, MLYCD, MMAA, MMS19, MN1, MOCS3, MON1B, MROH2A, MRPL32, MRPL4, MRPL45, MSANTD2, MSN, MTARC2, MTCL1, MTCL2, MTERF1, MTHFD1L, MTMR9, MTSS2, MTUS1, MUL1, MYD88, MYLK, MYO10, MYO7A, MYORG, MYSM1, N4BP1, NAB2, NAPA, NAPG, NAXD, NCALD, NCAM1, NCK2, NCOA6, NCOA7, NDC80, NEDD9, NELFB, NEO1, NFE2L1, NFE2L3, NFS1, NFYC, NHSL1, NHSL2, NIP7, NKAP, NKX3-1, NME6, NOM1, NOTCH1, NOTCH4, NOXO1, NR1D2, NR2F2, NR3C1, NRBF2, NRTN, NSD1, NSMF, NTN4, NUAK1, NUDCD1, NUMA1, NYNRIN, OBSL1, OLFML3, ORC3, OSBPL11, OSBPL2, OSGIN2, OTUD5, OTUD7B, OXSM, P2RY2, P3H1, PAAF1, PACS2, PAG1, PAK2, PALB2, PALLD, PALM, PAM16, PASK, PATZ1, PAXIP1, PBRM1, PBX2, PCDHGA4, PCNX1, PDCD6, PDE12, PDGFC, PDLIM3, PDXP, PELI2, PELP1, PES1, PEX2, PFKFB4, PFKM, PFKP, PGLS, PGM2, PHF23, PHF24, PHKA2, PHLDA1, PHLDB2, PHOSPHO2, PIAS2, PIGM, PIGT, PIP5K1A, PKDREJ, PLA2G6, PLAA, PLCD1, PLCD4, PLCL2, PLEC, PLEKHA6, PLEKHA7, PLEKHG1, PLXNB2, PMS2, PNPLA7, PNPLA8, POFUT1, POGK, POGZ, POLQ, POLR2E, POLR2M, POP1, POP4, PPM1K, PPP1R26, PPP1R3B, PPP1R9B, PPP2R1B, PRICKLE1, PRKCI, PRMT2IP, PRPF40A, PRPF6, PRR14L, PRR5, PRRG1, PRX, PSAT1, PSD, PSD3, PTGER3, PTPN14, PTPN21, PTPRA, PTPRG, PTPRM, PTPRS, PTPRZ1, PUF60, PURB, PWWP2A, PXDN, PYGO1, QSER1, RAB11FIP2, RAB11FIP3, RAB30, RABL3, RACGAP1, RAF1, RAI1, RAI14, RANBP3, RAP2C, RARA, RARB, RASD2, RBM10, RBM19, RBM20, RCC1L, RECQL5, REPIN1, REV3L, RFC4, RFX2, RGS2, RHOU, RIC8B, RIF1, RIN3, RIOK1, RIPK1, RIPOR3, RIT1, RMI1, RNASEL, RND2, RNF123, RNF150, RNF2, RNF20, RNPEP, RO60, ROCK2, RPRD1A, RPRD2, RPS6KA5, RRP36, RRP7A, RSPH14, RSPH9, RTF2, RUBCN, SACK1H, SAMTOR, SAP30L, SC5D, SCARA3, SCO1, SDAD1, SEC23IP, SEMA3D, SEMA4C, SEMA4D, SEMA4F, SEMA6C, SENP1, SENP6, SEPTIN10, SFMBT1, SH3BP2, SH3BP4, SH3BP5, SH3PXD2A, SIKE1, SLAIN1, SLC16A7, SLC19A2, SLC1A4, SLC1A5, SLC25A12, SLC25A29, SLC25A36, SLC26A11, SLC37A3, SLC48A1, SLC5A10, SLC60A2, SLCO5A1, SLF1, SLITRK2, SMAD7, SMARCAD1, SMCR8, SMO, SMURF2, SNAPC2, SNIP1, SNPH, SNRNP35, SNUPN, SNX11, SNX27, SOCS6, SOD3, SORBS3, SORL1, SOWAHC, SOWAHD, SP1, SPEN, SPG11, SPRY1, SPTAN1, SQLE, SRA1, SRBD1, SRMS, SRP72, SRRD, SRRM3, SRSF6, SSH1, SSH2, ST3GAL2, STAMBP, STAT2, STAU1, STK33, STK4, STN1, STX1A, STXBP2, STXBP5, SUPT5H, SUV39H1, SYDE2, SYNE2, SYNE3, SYNJ2, TAB1, TACC1, TADA2A, TAF1C, TAF4B, TAL1, TANC1, TANC2, TBC1D12, TBC1D22B, TBC1D4, TBC1D5, TBC1D9, TBCCD1, TCAF1, TCF20, TDRD3, TEKT5, TENM2, TENM3, TENT4B, TERB1, TET3, TF, TFB1M, TFB2M, TFRC, TGFBR3, TGM1, TGM2, THAP5, THAP9, THBD, THOC7, TIAM1, TICAM2, TIGAR, TIGD5, TIMMDC1, TLE1, TM7SF3, TMCC1, TMED8, TMEM109, TMEM143, TMEM168, TMEM217, TMEM232, TMEM51, TNRC18, TNRC6B, TRAK1, TRANK1, TRIB2, TRIM44, TRIM56, TRIM62, TRIM8, TRMT10C, TRMT6, TROAP, TRRAP, TSC2, TSC22D1, TSHZ1, TSPYL4, TTC27, TTC28, TTI2, TTK, TUBB2A, TWNK, TXNDC11, TXNRD2, TYSND1, TYW2, UBE2O, UBE2Z, UBE3A, UBN2, UBQLN2, UBR2, UBTF, UFD1, UHRF1, UHRF2, UNC13B, UQCC1, UROS, USP25, USP27X, USP36, USP44, USP53, USP6NL, UTP20, UTP6, UVRAG, VANGL2, VAPA, VASH2, VPS13D, WARS2, WDFY3, WDR20, WDR5B, WDR62, WDR81, WFIKKN2, WNT6, WRNIP1, XIAP, XKR8, XPC, XPNPEP1, XYLT1, YWHAH, ZAR1L, ZBED11, ZBED6, ZBED8, ZBTB1, ZBTB16, ZBTB17, ZBTB25, ZBTB34, ZBTB38, ZBTB40, ZBTB47, ZBTB6, ZC3H12C, ZC3H13, ZC3HC1, ZCCHC8, ZFC3H1, ZFHX3, ZFP36L2, ZFP62, ZFYVE16, ZGRF1, ZHX1, ZHX2, ZKSCAN2, ZKSCAN4, ZKSCAN5, ZKSCAN7, ZMYM4, ZMYM6, ZMYND15, ZNF12, ZNF133, ZNF146, ZNF213, ZNF248, ZNF292, ZNF32, ZNF329, ZNF34, ZNF395, ZNF410, ZNF423, ZNF451, ZNF462, ZNF484, ZNF516, ZNF518B, ZNF532, ZNF572, ZNF576, ZNF579, ZNF582, ZNF583, ZNF592, ZNF596, ZNF608, ZNF618, ZNF628, ZNF655, ZNF667, ZNF691, ZNF696, ZNF711, ZNF74, ZNF783, ZNF821, ZNF829, ZNFX1, ZNHIT6, ZPR1, ZSCAN26, ZSCAN29, ZUP1, ZXDC, ZYG11B, ZZEF1
